Gene lists read by software from the paper's tables and supplementary files (Rummagene). Names were converted to human gene symbols, whatever the organism studied; row order is not kept.

Genes (312): A1CF, ACTC1, ADAM11, ADCY9, ADRA2B, AGO1, AGPS, AKT3, ALG9, AMBRA1, ANKFY1, ANKRD12, ARF4, ARID2, ARID4A, ASB14, ASXL1, ATG4A, ATP2B2, ATRN, ATXN1, ATXN7, BLOC1S4, BMPR2, BMS1, BRWD1, C1orf21, C1orf226, C5orf22, C6orf62, CA7, CACNB4, CACNG7, CADM3, CALN1, CALU, CAMK2D, CAPZA1, CCDC43, CCL16, CCNT2, CCT4, CDKL1, CERT1, CGGBP1, CHAMP1, CHD3, CHSY3, CKAP4, CLASP2, CLIP3, CNN3, CNOT8, CNPPD1, COL2A1, COXFA4, CPEB2, CRLS1, CRY2, CSMD3, CTDSPL, CTSB, CUL5, CYTH3, DACH1, DDIT4, DIRAS1, DNAJC5, DNMT3A, DPP8, DPYSL2, EED, EGFR, EHD1, EIF4E, EIF4EBP2, ELFN2, EPHA3, ERBB4, ESRRG, EXOSC2, FAM131B, FAM168A, FAM168B, FAM53C, FBXL14, FBXL7, FBXO28, FLRT2, FNDC4, FOXN3, FRMD4B, G3BP2, GABRA1, GAL3ST3, GALNT3, GATA6, GATAD2B, GGA2, GGT7, GJC1, GLG1, GLI3, GOLGB1, GREM1, GRIN2A, GRP, GSPT1, HAP1, HBP1, HCN1, HDLBP, HERPUD2, HMG20A, HNRNPUL2, HPCAL4, HS3ST5, HYCC2, IDE, IDS, IFT56, IGLON5, IGSF8, IPO11, IPO7, IRS1, IRS2, ITGA9, ITPKC, KBTBD2, KCNB1, KDM3B, KIF13A, KIF16B, KLF12, KLF4, KLHL14, KLHL18, KPNA1, LEMD3, LIMD1, LNX2, LPP, LRRC1, LRRC59, LSM12, LTN1, MAFG, MAP3K9, MAPK4, MAPKAP1, MED13L, MEGF9, MIER2, MIS12, MKNK1, MOB1B, NDFIP2, NFAT5, NFATC2, NFIC, NIPAL3, NOVA2, NR1H2, NR2C1, NR4A3, NREP, NUCKS1, NXT2, OGT, ONECUT2, OSBPL11, OSBPL5, OXR1, PAK2, PAN2, PARP1, PARVA, PATL1, PAX6, PBX3, PCGF5, PDE4A, PDE4B, PDE4D, PFN2, PGM3, PHAF1, PHF21A, PICALM, PIGH, PIK3CD, PIK3R3, PIM1, PKP2, PLAG1, PLCB1, PLEC, PLP2, PLXNA1, POGK, POLE4, POLH, PPIF, PPP4R1, PRKCB, PSEN1, PSME3, PTAR1, RAB11FIP4, RAB11FIP5, RAB5B, RAD54L2, RAF1, RALGAPA2, RB1, RBFOX1, RBFOX3, RBMS1, RBMS3, RCC2, REXO1, RGS7BP, RNF141, RNF144A, RNF20, RNF24, RPS6KB1, RRAS2, RSBN1, RSPRY1, RYK, SATB1, SCN2B, SCRT1, SEMA4C, SERP1, SGK1, SH3GLB1, SHANK2, SHANK3, SLC16A7, SLC22A23, SLC25A15, SLC25A16, SLC38A2, SLC38A4, SLC4A4, SLC5A3, SLC6A9, SLIT1, SMARCD1, SMG1, SMYD5, SNCA, SOCS2, SOCS7, SORT1, SOX6, SP1, SPAG9, SPATA2, SPTY2D1, SQSTM1, SRGAP2, SRRM3, STOX2, STRN, STRN3, STX5, TAB2, TCERG1, TCF12, TCF4, TFRC, TMED9, TMEM120B, TMEM178B, TNK2, TNRC6A, TNRC6B, TRIM33, TRIM67, TRMT13, U2SURP, UBE2D3, UBLCP1, UBQLN4, UBXN2B, UHMK1, ULK2, USP9X, VDAC1, VDAC3, VMA21, VPS26A, WASF3, WDR47, WDTC1, XPO7, ZBTB20, ZBTB22, ZBTB38, ZC3H4, ZFAND4, ZMAT3, ZNF395, ZNF609, ZNF652, ZNF704, ZNF805, ZSCAN29
Column: Table8.xlsx-Sheet1-hsa-miR-7
Caption: Click here for additional data file

Genes (332): ABHD3, ACTR10, ACTR3, ADAM19, ADAM2, ADCY6, ADNP, ADRB1, AKAP10, AKTIP, ALCAM, ALDH18A1, ANKRD44, ANKS1A, ARHGAP12, ARHGAP35, ARL4A, ARL5A, ASH1L, ATOH8, AVPR1A, B3GNT2, BBX, BICC1, BICD2, BIRC2, BRD1, BRPF1, C14orf39, C17orf78, C5orf15, C6orf132, C6orf62, CALML4, CC2D1B, CCDC88A, CCL2, CCT8L2, CD302, CDH19, CDK6, CDK8, CELSR2, CENPM, CGRRF1, CHRDL1, CHST9, CHURC1-FNTB, CLOCK, CMTM4, CNEP1R1, COL4A1, COLEC12, COPS7A, COPS7B, CRMP1, CROT, CSMD3, CSNK1G3, CTNNB1, CXCL6, CXorf38, DALRD3, DCBLD2, DCUN1D1, DDHD1, DENND4C, DENR, DHX29, DIXDC1, DLC1, DLG3, DNAAF11, DNM1L, DOCK11, DOCK5, DOCK7, DPP3, DTX4, DUSP5, DYNLT5, DZIP1, ECT2, EEIG2, EGLN3, EMILIN3, ENTPD1, EPC1, EPHA3, ERGIC1, ETV1, F3, FAM114A2, FAM133B, FBRSL1, FERRY3, FHL3, FIBIN, FNTB, FOXP1, FRS2, FRYL, GABRA3, GATA6, GFPT1, GHR, GNA13, GPR63, GRPEL2, HECTD4, HGF, HIPK1, HIPK2, HMGXB4, HOXD3, HSD17B6, HSF2, HSF5, HSPA13, HSPA4, HSPB3, IBSP, ICA1L, IDI1, IGF2BP2, IGF2BP3, IL1RN, IL2RG, ILK, INO80D, JAM3, KAT7, KDELR3, KLHL23, KLHL28, KLHL31, KMT2C, KRIT1, KRT37, KSR2, LCE6A, LCP1, LIF, LIN28B, LMTK2, LSM12, LURAP1L, LY75-CD302, M6PR, MAGI1, MAP2K1, MAX, MCAM, MCF2L, MDM4, MED14, MET, METTL21A, MICAL2, MID1IP1, MITF, MLEC, MLH3, MMP15, MRPL35, MRPS35, MSI2, MTDH, MTMR10, MTPN, MTRF1L, MTUS2, MYBL1, MYO5B, NAPEPLD, NCOR1, NDN, NDUFB4, NFE2L2, NFIC, NFKBIA, NHS, NOTCH2, NOXRED1, NPPC, NR2E1, NRXN3, NT5DC3, NUCKS1, NXT2, OGFRL1, OGT, OMG, ONECUT2, OR9Q1, OTUD4, OXNAD1, PAG1, PALLD, PANK4, PARG, PCDH8, PDE10A, PDE7A, PDPK1, PEAK1, PHIP, PHKA1, PIK3CB, PNISR, PPM1A, PREPL, PRUNE2, PSD3, PTGER4, PTGS2, PTPRF, PURB, RAB10, RAB20, RAD17, RAF1, RALGAPA1, RAP1GDS1, RASA2, RBBP8, RBFOX2, RBM18, RFX6, RGL3, RHOB, RIPK1, RNF14, RNF141, RNF166, RNF19A, RPL36A, RPS3, RRAGC, RREB1, S100A14, S100A7A, SASS6, SAT1, SCN11A, SEC22A, SEC23B, SEMA3G, SERTAD2, SFT2D1, SH3GLB1, SH3KBP1, SHB, SIRT1, SIX4, SIX5, SLAIN1, SLBP, SLC16A6, SLC23A2, SLC25A46, SLC30A7, SLC35B2, SLC38A2, SLC5A8, SLC7A14, SMAD2, SMARCA1, SNX30, SOWAHC, SOX13, SOX5, SOX6, SPIRE1, SPOP, SREK1, ST8SIA1, STK24, STK38, STS, SYT1, TAB2, TAOK1, TAPBP, TBL1XR1, TBX5, TFRC, TGFBR1, THAP5, THSD7A, TM9SF3, TMED4, TMEM100, TMEM183A, TMEM216, TMEM33, TNFSF15, TNRC6B, TOMM7, TOR3A, TRPM7, TSC1, TTC7A, UAP1, UGDH, UNC79, VCAM1, VCL, VMA21, VWC2, WDR72, WIPF1, WNT2, WWTR1, XAF1, YAF2, YES1, YTHDF3, ZBED11, ZDHHC21, ZFAND3, ZFHX3, ZFX, ZHX3, ZNF264, ZNF532, ZNF547, ZNF548, ZNF699, ZNF800, ZNF860, ZNF879
Column: Table8.xlsx-Sheet1-hsa-miR-624
Caption: Click here for additional data file

Genes (420): AAR2, ABCA3, ABHD15, ABHD6, ABL1, ADAR, ADCK1, ADCY2, AGK, AGO1, AGO4, AKAP17A, AKIRIN1, AKR1E2, ALPL, AMD1, AMER3, AMOT, ANGPT4, ANKFY1, ANKH, ANTXR2, AP3S1, ARHGEF2, ARHGEF4, ARL5B, ARMC5, ARMC7, ASH1L, ASIC2, ATOH8, AXL, BAAT, BACE1, BCL2L11, BCL7A, BHLHE41, BPGM, BRME1, C12orf43, C1orf174, C1orf21, C9orf40, CA12, CA3, CACNA1E, CACNG4, CACNG7, CALN1, CAMK1D, CARD8, CASKIN1, CASP14, CBL, CCDC174, CCDC86, CCND2, CCR7, CCSER1, CCSER2, CD2BP2, CD34, CDKN2AIP, CDKN2B, CDRT4, CDYL, CELSR2, CER1, CFAP90, CHAC1, CHURC1-FNTB, CLEC12B, CLEC3A, CLINT1, CNGB3, COL4A5, COL5A2, CPEB2, CREB5, CRX, CSNK1D, CWF19L1, CX3CL1, CXCL14, CXCR6, CYB5D1, CYP46A1, DAB2IP, DAZ1, DAZ2, DAZ3, DAZ4, DBX2, DCAF4, DCPS, DDI2, DDX11, DDX41, DEFB110, DEFB129, DEPDC1, DHRS7, DKK2, DLC1, DLD, DNAJB2, DNAJC6, DOCK5, DORIP1, DSCAML1, E2F3, EDA2R, EIF2A, EIF4G3, ELP5, EMX2, ENTPD3, EPHB2, EPS8L3, ERBB4, EYA2, FAM107A, FAM107B, FAM117B, FAM171A1, FANCC, FAS, FBXW7, FGB, FGD4, FKBP14, FKBP7, FMNL3, FMO4, FN1, FNTB, FOXN2, FRAT2, FSTL4, FUBP3, FURIN, GABRA5, GALNT15, GDA, GGT5, GHR, GIGYF2, GMNC, GNA12, GNG2, GOSR2, GPAM, GPR161, GRIA2, GRM7, HEATR5A, HHAT, HIF1AN, HMG20A, HMGA2, HMGCLL1, HOXA5, HSDL2, HYPK, IDO2, IGF1R, IKZF2, IL11, IL12RB2, IL7, ING2, INSR, IRF2BP2, ISG20, ITFG1, ITFG2, ITPR3, JPH4, KAT8, KAZALD1, KCNAB2, KCNN3, KCNS1, KCTD12, KCTD2, KDM5C, KIAA0040, KIAA0232, KLHL24, KLRK1, KREMEN1, KRT10, KRTAP19-6, LARP4B, LASP1, LDB1, LHX3, LPL, LPP, LRRC1, LRRC15, LRRC38, MAML2, MAN1A2, MAP1LC3B2, MBLAC2, MBNL2, MBTPS2, MCPH1, MDM4, METTL8, MILR1, MLLT6, MNT, MOBP, MPP7, MPZL3, MRPL34, MRPS14, MTCL3, MTMR4, MTX3, MYO1D, NES, NFAT5, NHLH1, NKX3-1, NMT1, NOL10, NR1D1, NR2F2, NR5A2, NRCAM, NTSR1, NUCLEOLIN, NUDT21, ONECUT2, OPTN, OR7D2, ORAI2, OSBPL2, PALM2AKAP2, PARVA, PAX5, PCYOX1L, PDAP1, PDE1B, PDE1C, PDE4DIP, PDGFB, PDZD2, PGBD4, PHC1, PHF21A, PIGS, PIK3CB, PIK3R3, PIRT, PLAGL2, PLD5, PLEKHA1, PLEKHG4, PLEKHS1, PLK3, PNISR, POLI, POLR2D, POU2F2, POU3F3, PPARGC1B, PPM1L, PPP1R3E, PPP2R3A, PPP4R2, PRDM16, PRKCB, PRSS12, PSAPL1, PSMD1, PTCD3, PTPN18, PTPN3, PTPRF, PURA, PVR, PWWP2A, PYGO2, QSER1, QSOX1, RAB2A, RABEP1, RANGAP1, RAPGEF2, RASGRF1, RBM46, RCOR1, RDH10, RERE, REV1, RGS7BP, RHOBTB1, RND3, RXRB, SAMD14, SAMD9, SBDS, SCN5A, SERPINA6, SERPINB9, SERPINE1, SET, SH3TC2, SHC2, SHROOM4, SIRAL1, SKIDA1, SLBP, SLC12A3, SLC13A2, SLC24A2, SLC2A13, SLC34A1, SLC36A3, SLC38A1, SLC4A4, SLC6A20, SLCO5A1, SLCO6A1, SLFN13, SMARCD1, SMIM19, SNX21, SOCS5, SORT1, SPATS1, SPECC1L, SPRED3, SPTBN1, SPTY2D1, STAT2, STRADA, STRN3, SUCNR1, SYN1, SYNRG, SYT9, TAOK1, TBC1D22B, TBL1X, TET3, TFPI, TGFBR2, TGIF1, THUMPD1, TLN1, TLR6, TMC8, TMCC1, TMEM123, TMEM223, TMEM242, TOX, TOX4, TP53AIP1, TP53TG3, TP53TG3B, TP53TG3C, TP53TG3D, TPGS2, TRABD2B, TRAM2, TRIM2, TRIP12, TRPC3, TSHZ3, TSPAN31, TTC9, TTLL6, TUB, TUBB, TUBGCP4, TVP23C-CDRT4, TXNRD1, TYW1, TYW3, UCK2, UGGT1, ULBP1, ULBP3, UNC80, USP2, USP6NL, UTP23, VPS13D, VSIG10L, VSTM2A, WASF3, WDFY3, WWP2, XPNPEP2, XPO5, XRRA1, YTHDC1, ZCCHC14, ZDHHC3, ZEB2, ZMIZ1, ZMYND11, ZNF155, ZNF23, ZNF280C, ZNF296, ZNF324B, ZNF521, ZNF561, ZNF562, ZNF616, ZNF621, ZNF827, ZZEF1
Column: Table8.xlsx-Sheet1-hsa-miR-432
Caption: Click here for additional data file

Genes (125): ADCY3, APTX, ARGLU1, ARHGAP18, ARPC5L, BNC2, BSN, CALU, CAMKK2, CASP7, CCNF, CCR3, CDH11, CDK13, CEP350, CERS5, CHFR, CISD2, CLOCK, CNOT7, CORO2B, CPZ, CRIM1, CRNKL1, CTDSPL2, DAAM1, DCUN1D3, EEF2K, EFNB1, EIF3J, EIF5A2, ELFN2, ERBB4, EVI5, F13A1, FAM107B, FAM131B, FAM78A, FBXO28, FKBP1B, FMN1, GDE1, GJA5, GLYR1, GSPT1, HAND1, HIC2, HOXD8, HPCAL4, IL17RD, KAT7, KAZALD1, KDELR1, KDM2B, KDM4C, KDSR, KLHL15, KLHL28, KPNA6, MAP3K2, MAPK10, MAT2B, MAX, MED21, MED6, MLLT3, MOSPD1, MTCL3, MTMR4, NAA25, NAA50, NCKAP5, NFYB, NPAS4, NR4A3, NRXN1, NXPH2, PGF, PGM3, PIAS4, PLEKHA8, PLEKHO1, POU2F3, POU5F1, PPP1R3A, PPP6C, PRDM10, PRKAA2, PSD3, PTPMT1, PTPRB, RASA1, RBFOX2, RLIM, RNF141, ROCK1, RPRM, SECISBP2L, SEPHS1, SGMS2, SLC45A3, SMARCA2, SMG1, SNIP1, SORCS1, SP1, SPTSSA, SREK1IP1, STIM2, STRN3, SUCNR1, TFDP2, TMEM59, TRIM5, UBE2G1, VAPA, VAV2, ZBTB8B, ZDHHC8, ZEB2, ZMPSTE24, ZNF500, ZNF532, ZNF621, ZRANB1
Column: Table8.xlsx-Sheet1-hsa-miR-335
Caption: Click here for additional data file

Genes (74): ALCAM, AMER1, ARFGEF1, ASXL2, BHLHE22, BLCAP, C4orf46, CCNT2, CHD7, CLSTN1, COL5A1, CTCF, CXCR5, DBT, DDX50, DIAPH2, DICER1, DYNLT5, DYRK3, EMC7, ENC1, EREG, FAM229B, FAXC, FNDC3B, FOXN1, FRMD4B, GABPB2, GALNTL6, GAPVD1, GDF11, GLP1R, GPR22, H3-3B, IGDCC3, KPNA4, LIMS1, LPAR4, MCTS1, MIPOL1, MSN, MTMR4, MYLK, NCOA3, NFAT5, NIPAL1, NIPBL, NKAIN2, OLIG3, OSBPL10, PDP1, PHTF2, PKP4, RAB2A, RAD54B, RAP1GAP2, RB1, RNF217, RPAP2, RUNX1, RUNX1T1, SERINC4, SH3RF3, SRSF6, TOR1AIP1, TSHZ2, VPS53, WDR44, WNK1, XIAP, ZBTB34, ZEB2, ZFHX3, ZNF536
Column: Table8.xlsx-Sheet1-hsa-miR-215
Caption: Click here for additional data file

Genes (73): ALCAM, AMER1, ARFGEF1, ASXL2, BHLHE22, BLCAP, C4orf46, CCNT2, CHD7, COL5A1, CTCF, CXCR5, DBT, DDX50, DIAPH2, DICER1, DYNLT5, DYRK3, EMC7, ENC1, EREG, FAM229B, FAXC, FNDC3B, FOXN1, FRMD4B, GABPB2, GALNTL6, GAPVD1, GDF11, GLP1R, GPR22, H3-3B, IGDCC3, KPNA4, LIMS1, LPAR4, MCTS1, MIPOL1, MSN, MTMR4, MYLK, NCOA3, NFAT5, NIPAL1, NIPBL, NKAIN2, OLIG3, OSBPL10, PDP1, PHTF2, PKP4, RAB2A, RAD54B, RAP1GAP2, RB1, RNF217, RPAP2, RUNX1, RUNX1T1, SERINC4, SH3RF3, SRSF6, TOR1AIP1, TSHZ2, VPS53, WDR44, WNK1, XIAP, ZBTB34, ZEB2, ZFHX3, ZNF536
Column: Table8.xlsx-Sheet1-hsa-miR-192
Caption: Click here for additional data file

Genes (440): ABCA1, ABCC5, ACADSB, ACIN1, ACKR3, ACTC1, ACTN4, ADAMTS1, ADAMTS5, AFF4, AHR, AKAP11, ALCAM, ALS2, AMMECR1, ANKIB1, ANKRD29, APBB3, APPBP2, APPL1, ARHGEF12, ARHGEF40, ARHGEF6, ARID1A, ARID1B, ARID2, ARMC8, ARRDC3, ARSJ, ATG16L1, ATP13A3, ATP1B1, ATP7A, ATXN1, ATXN7L2, BAZ2A, BCOR, BECN1, BHLHE41, BLCAP, BMP2, BMPR1A, BNIP2, BOD1L1, BRD1, BRWD3, BTBD1, BTBD10, BTBD7, C11orf87, C21orf91, CACNA1B, CACNG7, CADM2, CAMK2A, CAMSAP2, CAPN10, CAPN7, CASK, CAST, CAV2, CBLN4, CBX3, CCDC92, CCNG2, CCNT2, CD69, CDC25A, CDC37L1, CDC42EP3, CDH24, CDK17, CDK5, CDYL, CEP97, CHD9, CHIC1, CHRM2, CHSY3, CILK1, CIT, CLOCK, CNEP1R1, CNTN1, CNTNAP2, CPEB2, CREBRF, CRY2, CSMD3, CUL2, CUL4A, CWC22, CWC25, CXCL14, DCAF12, DCHS1, DCTN6, DDX5, DIAPH2, DIAPH3, DIO2, DLG1, DLX3, DMD, DNAJC7, DORIP1, DRD1, DUSP2, EDNRB, EFCAB14, EGLN3, EIF4E3, ELAVL2, ELAVL4, EMC4, EPAS1, EPN2, ETV1, EXOC5, F2RL1, FAM107B, FAM124B, FAM131B, FAM162B, FAM199X, FAM91A1, FBRSL1, FBXL3, FBXO21, FBXO3, FBXO30, FBXO38, FCHO2, FEM1C, FGF12, FGG, FIGN, FIP1L1, FMR1, FNIP1, FRMD5, FZD7, GALNT15, GAS7, GCC2, GDNF, GEMIN8, GOPC, GPATCH2L, GRSF1, GSK3B, GTF3C2, HDLBP, HECA, HERPUD1, HIPK1, HIVEP2, HLTF, HNRNPH3, HOXB2, HOXD8, HS2ST1, HSD11B1, HSPA8, HYCC1, IER5L, IGF1, IGF2BP3, IL6ST, IPO5, IQCJ-SCHIP1, IRF9, ITGAV, KCNA4, KCNK1, KGD4, KITLG, KLF10, KLF11, KRR1, LDB2, LEPROT, LHFPL3, LHX1, LHX8, LMX1A, LPP, LRP12, LRP1B, LRP8, LUZP2, LY75, LZIC, MAGI2, MAGI3, MAL, MAL2, MAML1, MAN1A1, MAP4K3, MAP9, MASTL, MBD2, MBNL3, MBTD1, MCL1, MED12L, MED14, MED17, MED28, MOSPD2, MSL2, MSRB3, MTMR2, MYCN, MYF5, MYO10, MYO1C, MYO1D, MYT1L, NALF1, NBEA, NCKAP1, NEDD4L, NETO2, NFAT5, NFE2L2, NHLH2, NKX3-1, NOG, NPAS4, NPAT, NR2C1, NRG1, NT5C1B-RDH14, ONECUT2, OSBPL6, OTUD4, OTX2, PAX6, PCGF3, PDLIM5, PDS5B, PGRMC2, PHIP, PHLDA1, PIK3CA, PIP5K1B, PLD1, PLEKHA3, PLEKHG7, PLEKHJ1, POPDC1, POSTN, PPP3CA, PRDM8, PREX1, PRKCA, PRKG1, PRNP, PROX1, PRP4K, PRPF40A, PRRG4, PTEN, PTP4A1, PTPN4, PTPRB, PUM1, PUM2, QKI, RAB11B, RAB11FIP5, RAB6B, RANGRF, RAP1A, RB1CC1, RBM24, RC3H1, RCN2, RERG, REST, REV3L, RGMB, RGPD4, RGPD6, RHOA, RHOC, RHOQ, RHOT1, RNF128, RNF180, RNH1, ROBO1, ROCK1, ROCK2, RORA, RPS6KA4, RPS6KA5, RRM2B, RSF1, RUNX1T1, RWDD2A, RWDD4, S1PR1, SACS, SAMD12, SAMD8, SCN2A, SEL1L3, SETD2, SETD3, SETX, SGCD, SGCE, SGMS1, SGTB, SH3KBP1, SH3RF3, SIRT7, SIX4, SLAIN1, SLAIN2, SLC16A12, SLC16A9, SLC18A2, SLC23A2, SLC24A2, SLC25A37, SLC26A3, SLC2A13, SLC30A4, SLC30A7, SLC36A1, SLC5A3, SLC67A2, SLC6A6, SLC7A11, SLITRK4, SMAD2, SMAD5, SMURF1, SNX16, SNX3, SNX6, SOCS1, SORBS1, SOX5, SP2, SPAG9, SPEN, SPOCK2, SPRY3, SPTBN1, SREBF1, SRGAP1, SRI, SSBP2, SSH1, ST8SIA4, STAG1, STAU1, STC1, STK35, STK38, STK38L, STRN3, STT3B, SUB1, SUN1, SUPT20H, SYNJ1, SYT14, TAFA1, TANC1, TBC1D8B, TBC1D9, TCF12, TCF21, TENM3, TGFBR2, THAP2, TIAM1, TIFAB, TMEFF2, TMEM108, TMEM120B, TMEM245, TMEM38B, TMF1, TMTC1, TNFAIP3, TNKS2, TNS1, TOX2, TRIM3, TRIM36, TRIOBP, TRIP10, TRPC4, TRPC4AP, TSC22D2, TTPA, TVP23B, U2SURP, UBE2D1, UBE2J1, UBL3, UBR3, UCHL3, UHMK1, ULK1, USP10, USP9X, VCL, VHL, VMP1, VPS54, VSTM4, WWP1, YTHDF3, YY1, ZBTB20, ZBTB34, ZBTB37, ZBTB43, ZBTB8A, ZC3H12C, ZCCHC14, ZFHX4, ZFPL1, ZFPM2, ZFX, ZFYVE26, ZNF24, ZNF503, ZNF512B, ZNF770, ZNF827, ZNF831
Column: Table8.xlsx-Sheet1-hsa-miR-142-5p
Caption: Click here for additional data file

Genes (262): ACBD5, ACVR2A, ADAMTS3, ADCY9, AFF1, AFF2, AFF4, AKIRIN2, AKT1S1, ALCAM, ANK3, ANKFY1, ANKRD11, ANKRD40, APC, ARF4, ARHGAP12, ARHGEF2, ARID5B, ARK2N, ARL15, ASAP2, ASB7, ASH1L, ASPH, ATF7IP, ATG16L1, ATP2A2, ATXN1L, ATXN7, BACH1, BACH2, BAZ1A, BCLAF1, BMAL1, BNC2, BOD1, BRWD3, BTBD7, BTLA, C5orf24, C6orf47, C9orf72, CASK, CASZ1, CCDC6, CCNT2, CELF2, CFL2, CHMP3, CHURC1-FNTB, CIITA, CLIC4, CLOCK, CLTA, CNIH4, COG4, COPG1, COPS7A, CPEB2, CRK, CTTN, DCUN1D4, DIP2A, DNAAF9, DYNC1LI2, EGR2, EML4, EPN1, ERC1, FAM114A1, FBXO3, FBXO45, FKBP1A, FLVCR1, FMNL2, FNDC3A, FNTB, FOXO1, FOXO4, FYCO1, GAB1, GAS2L3, GFI1, GHR, GNAQ, GNB2, GOLGA1, GTF2A1, HEATR5A, HECTD1, HGS, HMGA1, HMGA2, HSPE1-MOB4, IER3, IL6ST, IL7R, INPP5A, IPMK, IPO7, IRAK1, ITGA8, ITGAV, ITGB8, ITPKB, ITPR3, JMJD1C, KAT2B, KAT7, KDELR2, KDM5C, KDM6A, KIF5B, KMT2A, LCOR, LRP1B, LRRC1, LRRC32, LRRC59, MANBAL, MAP3K11, MAP4K3, MARCKS, MARK3, MBD6, MGAT4A, MLLT1, MLXIP, MMGT1, MOB4, MORF4L2, MRFAP1, MSI2, MTCH1, MTMR9, MYH10, MYH9, MYLK, NHSL1, NR1D2, NR2F6, NR3C1, NSF, NUCKS1, OSBPL3, PAFAH1B2, PAN3, PARD6B, PATZ1, PCGF3, PDE4B, PDE8A, PFKM, PHAF1, PICALM, PIK3R6, PLCB1, PPP1R10, PPP1R37, PPP3R1, PRLR, PROM1, PROX1, PSMB5, PTBP3, PTPN23, PUM1, QKI, RAB11FIP2, RAB12, RAB1A, RAB2A, RAB3A, RAB3D, RAC1, RARG, RASSF3, RBFOX2, RBM47, RBMS1, RERE, RFWD3, RGL2, RHEB, RHOBTB3, RICTOR, RLF, RNF103-CHMP3, ROCK2, RREB1, RSF1, S1PR3, SGK1, SH2B1, SIK1, SLC1A3, SLC35F5, SLC37A3, SLC39A10, SLC6A11, SLC7A11, SLCO4C1, SMG1, SMUG1, SNX18, SOX11, SOX5, SP4, SP8, SPNS1, STAM, STAU1, STRN3, STX12, SUCO, SYPL1, TAB2, TAGAP, TAOK1, TARDBP, TBC1D2B, TBL1X, TEAD1, TESK2, TET3, TEX2, TFG, TGFB2, TGFBR1, TIPARP, TMED7, TMEM115, TMEM200B, TMEM59, TMTC3, TNKS, TNRC18, TRIM23, TRPS1, TSEN34, TWF1, USP6NL, UTRN, VAMP3, WASL, WNK3, WWTR1, XPO1, ZBTB10, ZBTB20, ZBTB41, ZCCHC14, ZEB1, ZEB2, ZFP36L2, ZFR, ZMYND8, ZNF217, ZNF367, ZNF652, ZNF831
Column: Table8.xlsx-Sheet1-hsa-miR-142-3p
Caption: Click here for additional data file

Genes (152): AAK1, ABI1, ACBD3, ACSF3, AGPAT1, ANGPT4, ANXA2R, AOPEP, ARFGEF2, ARHGDIB, ARHGEF28, ARL3, ATCAY, ATL1, ATP11A, ATP9A, AUTS2, BACE1, BAZ2B, BCL2L14, BCL6, BLOC1S6, BRD4, BTF3L4, C1QL4, C1orf105, C2CD2, CABLES2, CALN1, CCDC71L, CD177, CD6, CDH10, CHERP, CHST3, CIT, CMC2, COL26A1, COL6A3, COX16, CRYZ, CSMD2, CTU1, CYSLTR2, DENND2C, DPP6, DPY19L3, DUOX2, EFEMP1, ELAVL1, ELK1, F8A1, FAM168B, FBXO33, FBXW8, FN3K, FSD2, GARRE1, GNB5, GP6, GPR3, GRIN3A, H2BC18, HOMER1, HOXD13, HYPK, ITPK1, KCNS2, KICS2, KIF13B, KIF18B, KLHL26, KRTAP5-11, KRTAP5-2, LDLRAP1, LHX6, LMO2, LPCAT3, LRPAP1, LRRTM2, MAU2, MCRS1, ME2, METTL2A, MIEF1, MIER2, MMP16, NEGR1, NFASC, NOB1, NPR3, NRG2, OLFML2A, OPTC, PACSIN1, PDE4A, PKP4, PLD5, PLP1, PLXNC1, PNPLA3, POLDIP3, PRDM9, RAB8B, RAD54B, RANBP3, RAPGEF4, RBMXL2, RELT, RGS17, RNASEH2C, RPL22, SDC3, SDCBP, SDK1, SEMA4G, SH2D3C, SH2D5, SIRPA, SLC22A11, SLC2A2, SLC44A4, SLITRK4, SMARCA2, SPRY4, SPSB1, SRGAP2, ST3GAL2, STAG2, SULT4A1, SYP, SYT2, TBC1D10A, TBC1D20, TMEM221, TNRC6B, TOM1L2, TSHZ2, TTLL6, UBE2G1, UEVLD, UVRAG, VAPB, VGLL2, VPS39, VWA1, WDFY3, ZBTB10, ZBTB9, ZFYVE26, ZNF200, ZNF391
Column: Table8.xlsx-Sheet1-hsa-miR-139-3p
Caption: Click here for additional data file

Genes (131): ADAM23, AGO1, ANKRD11, ARHGEF4, AZIN1, BPTF, C1QTNF7, C6orf62, CAND1, CBL, CBX4, CDV3, CMTR1, CNOT7, COL6A6, COPS4, CPEB2, CPEB4, CREBZF, DCAF7, DIO2, DOCK5, DRAM1, EIF3A, ELF3, ENAH, ENTPD1, EPG5, ESRRG, ETF1, EXOSC2, EXPH5, EXTL3, FAM120A, FHDC1, FZD4, GDF6, GDI2, GLIPR2, GNAS, GNG3, GTF2I, HOXC10, HS3ST1, INO80, IRAG1, KATNAL2, KCNK10, L3MBTL1, LRIG3, MAP2K4, MID2, MIDN, MINK1, MOB1B, MON2, MOSPD1, MPZL1, MSL2, MTMR4, MTPN, NAALADL2, NCOA2, NFIB, NHSL3, NYNRIN, PAX5, PAX6, PBX3, PDK3, PHEX, PHF21A, PLD5, PPARGC1B, PPP1R18, PPP2R2A, PRDM16, PSME4, PTPN3, PWWP2A, RAB9A, RABGAP1L, RAP2C, RBMS2, RGS4, RIMKLA, RIMKLB, RLIM, RPUSD4, RRP15, SEMA4C, SEPTIN4, SGIP1, SH2B1, SLC7A14, SLC7A3, SMG1, SOCS7, SP8, SRSF1, SS18L2, STIM2, STRN3, STT3B, SUGT1, SYDE1, TANC2, TBCEL, TET3, TM9SF3, TMEM9, TMPRSS11F, TNPO1, TNPO2, TNRC18, TOR1AIP2, TRIM52, TRPC4AP, TSC22D2, UBE2R2, UBTD2, UQCC1, USP37, WASF3, WDR43, XIAP, XPO7, ZDHHC6, ZNF471, ZNF710, ZNF827
Column: Table8.xlsx-Sheet1-hsa-miR-136
Caption: Click here for additional data file

Genes (1152): AADACL3, AAK1, ABCB10, ABCC5, ABHD10, ABHD17B, ABI2, ABL2, ACADSB, ACBD5, ACOX1, ACSS1, ACSS2, ACTG1, ADAM22, ADAM23, ADAMTS16, ADAMTS5, ADH1B, ADIPOR1, ADRB1, AGO1, AGO4, AIDA, AIG1, AKAP1, AKIRIN2, AKT3, ALDH7A1, ALS2CL, AMER1, AMER2, AMFR, AMOTL1, AMOTL2, ANK2, ANK3, ANKDD1B, ANKIB1, ANKRD50, ANKRD55, ANKRD7, ANKS1B, ANTXRL, AP1AR, AP1S3, AP4E1, APBB2, APOD, APOL6, AQP9, ARB2A, ARFIP1, ARGLU1, ARHGAP12, ARHGAP18, ARHGAP19, ARHGAP20, ARHGAP24, ARHGAP42, ARID1B, ARID3B, ARIH1, ARL13A, ARL3, ARL4A, ARMC8, ARNT, ARPC1B, ARPC5, ARPC5L, ARRB1, ARRDC3, ASB7, ASPH, ASTN1, ASTN2, ATAD2B, ATE1, ATF1, ATF7IP2, ATG14, ATOH8, ATP2B4, ATP6V0A2, ATP6V1G2, ATP9B, ATXN1L, ATXN7L1, AUTS2, AVL9, B3GNT5, B4GALNT4, BACH2, BANP, BBS10, BBX, BCAT1, BCAT2, BCL2L11, BCL6B, BET1L, BHLHE41, BICD2, BLOC1S5, BMP6, BMPR2, BNC2, BNIP2, BRCA1, BRINP3, C15orf40, C1GALT1C1, C2CD5, C2orf42, C3orf38, C5orf22, C6orf120, C9orf72, CAB39, CACNA1B, CACNA1C, CACNB4, CACNG8, CADM1, CALCR, CALCRL, CAMK2B, CAMK2D, CAMK2G, CARD8, CASKIN1, CAV1, CBL, CBR4, CBX1, CBX2, CCDC144A, CCDC179, CCDC25, CCDC68, CCDC77, CCDC89, CCNA2, CCND1, CCNJL, CCNYL1, CCPG1, CCSER2, CD36, CDADC1, CDC42, CDC42EP3, CDC42SE2, CDC50B, CDC73, CDCA4, CDCP1, CDK12, CDK19, CDKN2AIP, CEACAM5, CEBPZ, CECR2, CELF1, CELF2, CEP20, CEP57L1, CEP97, CERS6, CERT1, CHD7, CHD9, CHN2, CHSY1, CHUK, CIT, CLCN4, CLDN23, CLINT1, CLOCK, CLTCL1, CMTM4, CNIH4, CNKSR2, CNOT6L, CNOT8, CNR2, CNTNAP4, COBLL1, COL11A1, COL12A1, COL19A1, COL3A1, COL4A1, COL6A5, COX14, COX18, CPD, CPEB2, CPEB3, CPEB4, CPPED1, CPSF6, CREBRF, CREBZF, CRIM1, CRISPLD2, CRK, CSNK1G3, CSRNP3, CTNNA3, CTNNB1, CTTN, CUL3, CUL9, CXCL16, CXCL5, CXorf38, CYB5B, CYBRD1, CYP26B1, CYP4F22, CYP4Z1, CYRIA, CYSLTR1, CYTH3, CYYR1, DAPP1, DAZ1, DAZ2, DAZ3, DAZ4, DBX2, DCAF17, DCUN1D4, DCUN1D5, DDHD1, DDX18, DDX20, DDX3X, DDX3Y, DDX42, DDX43, DENND1B, DENND5A, DEPDC4, DEPTOR, DGKH, DHX40, DIP2C, DISC1, DLC1, DLEU7, DLK1, DLX5, DNAJB2, DNAJC3, DNAJC6, DNASE1L1, DNM3, DOCK10, DOCK5, DOK6, DPH3, DPM1, DPY19L1, DPY19L4, DPYD, DR1, DSEL, DUSP1, DUSP11, DUSP19, DUSP28, DUSP9, DYNC1LI1, EAF1, EDA, EFR3A, EGFL8, EGFR, EGLN3, EGR3, EIF3C, EIF3CL, EIF4A1, EIF4E, EIF4E3, ELAVL3, ELAVL4, ELF4, ELFN1, ELOVL7, EN1, ENAH, ENPP1, ENPP2, ENTPD4, ENTPD7, EOLA1, EPHA4, EPHA7, EPHB1, EPPIN, EPS8, ERC1, ERC2, ERF, ETNK1, ETS1, ETV1, FAM107B, FAM110A, FAM110C, FAM13A, FAM174A, FAM217B, FAM3D, FAM43A, FAM81A, FAM8A1, FAM91A1, FAS, FAT3, FAXC, FBLN2, FBXL20, FBXO21, FBXO30, FBXO45, FCRLB, FEM1C, FGD4, FGF2, FGF8, FGFR1, FIGN, FLCN, FLRT2, FLVCR2, FMN1, FMNL2, FNDC1, FNIP2, FOXD2, FOXJ3, FOXN2, FUNDC2, FZD10, FZD6, G0S2, G3BP2, GAB3, GABARAPL1, GABRA4, GAD1, GALK2, GALNT13, GAPT, GCC2, GCLC, GCM1, GCM2, GFM1, GGA3, GHR, GK5, GLI3, GNA14, GNAI3, GNAO1, GNAQ, GNB1, GNB4, GOLGA7, GOPC, GOSR1, GPATCH8, GPD1, GPD2, GPR180, GPR6, GRB2, GRIA1, GRIK2, GRIK3, GRM7, GRSF1, GTF2A1, GTF2H5, GTPBP4, GUCY1A2, H2BW2, H6PD, HAUS2, HCFC2, HDAC9, HEATR1, HECTD1, HECTD4, HERC6, HGF, HIF1AN, HIGD1A, HINT3, HIPK3, HMG20A, HMGCS1, HNRNPK, HNRNPR, HOMEZ, HOOK3, HRH4, HRK, HS2ST1, HS6ST2, HSPA1B, HSPA2, HSPH1, HTR7, HUNK, IFI44L, IFIT1, IGF2BP1, IKZF5, IL10RA, IL1A, IL4R, ILDR2, INO80D, INTS2, INTS6, IPO7, IPPK, IRAK4, IRF4, IRF8, IRS1, ISL1, ITGA1, ITGAV, JAK1, JAKMIP2, JAZF1, JPH1, KBTBD11, KCNA6, KCNC4, KCND1, KCND2, KCNJ2, KCNS2, KCNV1, KCTD11, KCTD18, KCTD4, KIAA1549, KIDINS220, KIF13A, KIF1B, KIF21B, KLF13, KLF3, KLHL13, KLHL15, KLHL31, KNDC1, KRIT1, KRT86, KRTAP10-5, KRTAP4-6, KSR2, LAMTOR5, LAPTM4B, LBH, LCOR, LCTL, LGI2, LIN28A, LMO4, LPGAT1, LPIN1, LPP, LRIG1, LRIT3, LRP1, LRP12, LRP1B, LRP6, LRPAP1, LRRC42, LRRC49, LRRC8D, LRRFIP1, LRTOMT, LUC7L, LYSMD2, LYVE1, MAF, MAGEB16, MAGED1, MANEA, MAP1B, MAP2K1, MAP3K7, MAP3K9, MAP4K3, MAPK14, MAPK3, MAPK8, MAPRE1, MARCKS, MATCAP2, MAX, MBNL1, MBNL3, MBOAT2, MBTD1, MCTS1, MED12L, MED20, MEF2A, MEI4, MEPCE, METAP1D, METTL14, METTL8, MEX3B, MEX3C, MEX3D, MFAP5, MFN2, MGAT4A, MGAT5, MICU3, MIDEAS, MIEF1, MIP, MIPOL1, MKI67, MKX, MLLT3, MOB1B, MON2, MPC2, MRAS, MRFAP1L1, MRGPRX2, MROH1, MRPL19, MRPL44, MRPL50, MRPS28, MRPS5, MS4A13, MSRB1, MTCH2, MTCL3, MTCP1, MTDH, MTF1, MTHFD1L, MTOR, MTPN, MTTP, MTX3, MYB, MYEF2, MYH9, MYLK, MYLK4, MYNN, MYRFL, MYRIP, MYT1L, N4BP2, NAA25, NANP, NBEAL1, NCAM2, NCBP2, NCK1, NCOA1, NCOA3, NDFIP1, NDRG4, NDUFAB1, NEDD4L, NEUROD1, NF2, NFATC1, NFATC2, NFIB, NFYA, NIN, NLK, NME6, NOS1AP, NOTCH2, NPAS3, NPAT, NPTX1, NR1D2, NR3C1, NR3C2, NR6A1, NRAS, NRCAM, NRL, NRP2, NRXN3, NSL1, NTNG1, NTRK2, NUAK1, NUFIP2, NUP133, NUP62, NUSAP1, NXPH3, NYAP2, NYNRIN, OCLN, OLFM3, OLR1, ONECUT2, OOEP, ORMDL2, OSBPL10, OSBPL11, OSBPL2, OSBPL6, OSTM1, OTUD1, OXSR1, P2RY13, PABIR2, PAFAH1B1, PAK2, PALLD, PALM2AKAP2, PAPPA, PAPSS2, PAQR3, PARD6G, PAXBP1, PBK, PBOV1, PCDH19, PCDH9, PCDHB10, PCDHB14, PCDHB6, PCGF3, PCMT1, PCMTD2, PDAP1, PDE10A, PDE3B, PDE4B, PDE4D, PDGFB, PDGFD, PDK3, PDP2, PDXDC1, PDZD8, PEAK1, PEG10, PEMT, PEX5L, PFN2, PGM2L1, PGM3, PGR, PHF2, PHLDA1, PI4K2A, PIAS2, PICALM, PIK3AP1, PIK3C2B, PIK3CG, PIK3R1, PIK3R5, PIP4K2C, PIP5K1B, PITPNB, PITPNC1, PIWIL4, PKP4, PLA2G12A, PLAG1, PLCB1, PLCL2, PLEKHA1, PLEKHA8, PLEKHH1, PLEKHH2, PLEKHM3, PLEKHO1, PLXDC1, PLXDC2, PLXNC1, PNRC2, POLQ, POMK, POPDC1, POTEM, POU4F2, PPA1, PPCDC, PPIE, PPIL4, PPM1B, PPM1E, PPM1K, PPM1L, PPP1R13L, PPP1R16B, PPP1R1C, PPP3R2, PPP6C, PRCD, PRDM10, PRDM15, PRDM4, PRDX3, PRKAR1A, PRKCA, PRKD3, PRKG1, PRKG2, PRKX, PRLR, PROS1, PRP4K, PRPF18, PRPF39, PRSS23, PSAT1, PSEN1, PSG1, PSMD5, PSMD9, PTAFR, PTBP3, PTCH1, PTGDR2, PTGER3, PTGS2, PTMA, PTPN11, PTPN12, PTPN4, PTPRE, PTPRG, PTPRK, PURA, PURB, PZP, QKI, QRSL1, R3HDM2, RAB10, RAB11A, RAB11FIP2, RAB23, RAB2B, RAB30, RAB3D, RAB6A, RABL3, RAD23B, RALGAPA2, RAP1GDS1, RAPGEF4, RARG, RASA1, RASGEF1B, RASGRF1, RASGRP1, RAVER1, RAVER2, RBBP6, RBL2, RBMS1, RBMS2, RBPJ, RC3H1, RCOR1, RDX, REEP1, REEP3, RELN, RFFL, RFNG, RFX7, RIF1, RIGI, RIMKLA, RLN2, RMI1, RMI2, RNASEL, RNF10, RNF125, RNF128, RNF138, RNF19A, RNF212, RNF38, RNF44, RNF6, RNMT, ROBO1, RPA3, RPF1, RPF2, RPIA, RPL36A, RPS6KC1, RRM2B, RSRC1, RTCA, RTF1, RTP1, RWDD2A, RYBP, RYR2, S100PBP, SAMD12, SAP30L, SAR1B, SAXO6, SAYSD1, SC5D, SCAF4, SCAI, SCARB2, SCARF1, SCD5, SCN2B, SCN3A, SCN8A, SCO1, SCP2, SCUBE3, SCYL2, SEC14L1, SEC23IP, SEC62, SEC63, SECISBP2L, SEH1L, SEMA5A, SENP7, SEPTIN4, SERBP1, SESN3, SESTD1, SETD3, SFMBT1, SFMBT2, SGIP1, SGSM1, SH3GL2, SHCBP1, SHOC2, SHOX, SIGLEC10, SIKE1, SIPA1L2, SKAP1, SLAMF7, SLC10A4, SLC13A1, SLC14A1, SLC16A1, SLC16A2, SLC16A9, SLC1A4, SLC22A5, SLC25A12, SLC25A29, SLC25A41, SLC25A43, SLC29A2, SLC30A9, SLC35A5, SLC35E1, SLC35F2, SLC35F5, SLC37A3, SLC39A9, SLC41A2, SLC45A4, SLC5A7, SLC6A12, SLC7A1, SLC7A2, SLCO2B1, SLIT2, SLITRK3, SLK, SMAD1, SMAD4, SMAD7, SMG7, SMIM13, SMURF2, SNAI2, SNAP25, SNAP29, SNCAIP, SNIP1, SNN, SNRPB2, SNTG1, SNTN, SNX11, SNX18, SNX2, SNX29, SOBP, SOCS6, SORBS1, SORBS2, SOS2, SPATA13, SPATS2L, SPC25, SPCS2, SPDYE1, SPDYE3, SPECC1, SPG21, SPOPL, SPRED1, SPTBN1, SRD5A1, SRP54, SSR1, ST13, ST7L, STAC2, STAP1, STK38L, STRADB, STRBP, STX17, STX2, STX6, STX7, STXBP5, STXBP6, SUMO3, SUN1, SYK, SYNJ1, SYT11, SYT14, SYT15, SYT2, TACC1, TACC2, TAF9B, TANC2, TAOK1, TAT, TBC1D14, TBC1D15, TBC1D19, TBC1D20, TBC1D2B, TBC1D8, TBC1D8B, TBCK, TBL1X, TBL1XR1, TBX18, TBX19, TBX22, TCEA1, TCEANC2, TCF7L2, TDRKH, TDRP, TECTB, TET2, TFDP1, TFEC, TGDS, TGFBR1, TGIF2, THBS2, THSD7A, TIMM23, TIPARP, TIRAP, TLCD4, TLR8, TM6SF1, TMED7-TICAM2, TMEM135, TMEM154, TMEM178B, TMEM185B, TMEM215, TMEM237, TMEM25, TMEM41B, TMEM50A, TMEM9B, TMPRSS11D, TMT1A, TNFSF10, TNFSF13B, TNKS2, TNRC6B, TOM1L2, TOMM20, TOX, TP53BP1, TP63, TP73, TPD52L3, TPM3, TRABD2A, TRABD2B, TRAF6, TRAK2, TRAPPC3L, TRDN, TRIM33, TRIM37, TRIM66, TRIM71, TRIM9, TRIP12, TRPM7, TSHZ2, TSPAN2, TSPYL1, TSTD2, TTC39C, TTLL5, TTLL7, TUBA4A, TUBB, TUBB1, TUBD1, TUBE1, TUBGCP3, TULP4, TWF1, TXNDC17, UBA5, UBE2D1, UBE2N, UBE2QL1, UBE4B, UBN2, UBOX5, UBR2, UBR3, UBR5, UBTD2, UFM1, UHMK1, UNC5C, UNC5D, UNC80, UQCC1, USO1, USP15, USP3, USP31, USP37, USP47, USP48, USP9X, USP9Y, UTRN, UVRAG, UXS1, VANGL1, VCAM1, VCF1, VCPIP1, VMA21, VPS13A, VPS13C, VTI1A, VWA5A, WASL, WBP2, WDR25, WDR48, WDR6, WDR89, WEE1, WFDC12, WIPF3, WNK3, WNT9B, XPNPEP3, XPO4, YWHAE, YWHAQ, ZBTB44, ZBTB7C, ZC2HC1A, ZC3H11A, ZC3H12C, ZC3H6, ZC3H7A, ZC3HAV1, ZCCHC13, ZCCHC3, ZDHHC15, ZDHHC23, ZFHX4, ZFP1, ZFP14, ZFP82, ZFR, ZIC1, ZMAT3, ZMAT4, ZMYND19, ZNF135, ZNF264, ZNF266, ZNF280C, ZNF333, ZNF367, ZNF419, ZNF546, ZNF578, ZNF609, ZNF621, ZNF622, ZNF641, ZNF662, ZNF681, ZNF697, ZNF704, ZNF805, ZNRF3, ZRANB1
Column: Table8.xlsx-Sheet1-hsa-miR-545
Caption: Click here for additional data file

Paper: PMC9002054 (part 1 of 2)
